Source: Rummagene, which extracts columns of genes from supplementary tables. Genes are given as human symbols even where the study used another organism, and not in the table's order.

Genes (14): CST6, DCD, DEFB1, GAPDH, HBB, KRT4, MMP11, MMP7, MUC4, PAEP, PRM2, STATH, TGM4, UMOD
Column: pone.0100123.pdf-0-Unnamed_0

Genes (14): CST6, DCD, DEFB1, HBB, HMBS, HTN3, KRT4, MMP11, MMP7, MUC4, PRM2, STATH, TGM4, UMOD
Column: pone.0100123.pdf-2-Marker

Paper: PMC4089028
